Paper: PMC4262449
Gene lists read by software from the paper's tables and supplementary files (Rummagene). Names were converted to human gene symbols, whatever the organism studied; row order is not kept.

Column: pone.0115029.s006.xls-Sheet1-Unnamed_0
Caption: (mean rho = −0.38), suggesting a target link in the IFN-γ pathway (Fig. 3, **S5 Table**)  Co-expression differences between SNCA and each of the IFN-γ genes in the Parkinson’s microarray studies.(XLS)  Click here for additional data file
Genes (74): B2M CAMK2A CAMK2B CAMK2D CAMK2G CD44 CDC37 CIITA DNAJA3 FCGR1A GBP1 GBP2 HCK HLA-A HLA-B HLA-C HLA-DPA1 HLA-DPB1 HLA-DQA1 HLA-DQA2 HLA-DQB1 HLA-DQB2 HLA-DRA HLA-DRB1 HLA-DRB3 HLA-DRB4 HLA-DRB5 HLA-E HLA-F HLA-G HPX HSP90AB1 ICAM1 IFI30 IFNG IFNGR1 IFNGR2 IRF1 IRF2 IRF3 IRF4 IRF5 IRF6 IRF7 IRF8 IRF9 JAK1 JAK2 MED1 MT2A NCAM1 NLRC5 NR1H2 NR1H3 OAS1 OAS2 OAS3 OASL PIAS1 PML PPARG PRKCD PTAFR PTPN1 PTPN11 PTPN2 PTPN6 SOCS1 SOCS3 SP100 STAT1 SUMO1 TXK VCAM1

Column: pone.0115029.s005.txt--B2
Caption: of a cell, and ending with regulation of a downstream cellular process” (GO: 0060333, **S4 Table**)  Listing of the IFN-γ genes (GO:0060333).(TXT)  Click here for additional data file
Genes (63): CD44 CDC37 CIITA DNAJA3 FCGR1A GBP1 GBP2 HCK HLA-A HLA-B HLA-C HLA-DPA1 HLA-DPB1 HLA-DQA1 HLA-DQA2 HLA-DQB1 HLA-DQB2 HLA-DRA HLA-DRB1 HLA-DRB3 HLA-DRB4 HLA-DRB5 HLA-E HLA-F HLA-G HPX HSP90AB1 IFI30 IFNG IFNGR1 IFNGR2 IRF1 IRF2 IRF3 IRF4 IRF5 IRF6 IRF7 IRF8 IRF9 JAK1 JAK2 NLRC5 NR1H2 NR1H3 OAS1 OAS2 OAS3 OASL OCA2 PIAS1 PPARG PRKCD PTAFR PTPN1 PTPN11 PTPN2 PTPN6 SOCS1 SOCS3 SP100 STAT1 TXK
